Gene lists read by software from the paper's tables and supplementary files (Rummagene). Names were converted to human gene symbols, whatever the organism studied; row order is not kept.

Genes (11): AUP1, FAF2, MKRN2, MKRN3, RCHY1, TRIM13, UBE2J1, UFL1, UFSP2, USP3, ZER1
Column: 11439_2023_Article_9594.nxml--Data_source
Caption: data sources. For each of the 11 vertices (target proteins) in the PPI network (**Table 2**)  Position of potential protein partners of SARS-CoV PLpro and SARS-CoV-2 PLpro in the network of protein–protein interactionsProteinsMKRN2UFSP2ZER1TRIM13UFL1USP3UBE2J1AUP1MKRN3RCHY1FAF2

Paper: PMC9984130
